Paper: PMC13551315
Gene lists read by software from the paper's tables and supplementary files (Rummagene). Names were converted to human gene symbols, whatever the organism studied; row order is not kept.

Column: v1.xml-Table_2-Marker_feature
Genes (5): FGFR4 FGFR1 ERBB2 FGFR2 FGFR3
